Paper: PMC11622667
Gene lists read by software from the paper's tables and supplementary files (Rummagene). Names were converted to human gene symbols, whatever the organism studied; row order is not kept.

Column: 12936_2024_Article_5202.nxml-Table_1-Name
Genes (16): AFP, ALB, APOA1, APOB, CD81, CYP3A4, ENG, FASN, GAPDH, HNF4A, LSS, MSMO1, PECAM1, SCARB1, THY1, TM7SF2
